Source: Rummagene, which extracts columns of genes from supplementary tables. Genes are given as human symbols even where the study used another organism, and not in the table's order.

Genes (1621): ANKZF1, GATA3, HEYL, NR1H2, RFX1, ZNF320, ARID2, NEUROG1, FOXD4L5, ZNF660, ZNF398, YBX3, GZF1, ZNF430, MTERF1, HNF1B, SOX6, GABPA, TFDP2, NR1D2, MIXL1, SCAND3, GRHL3, ZNF32, KLF3, ZFP30, EBF1, PLSCR1, ZNF501, HOXA7, ZNF584, ZNF446, BPTF, NFIX, CENPT, DUX4, ZNF684, HOXC9, ZNF567, TRERF1, DRGX, ZNF550, ZNF765, ZNF316, SNAI2, ZNF630, FOXA1, HMG20A, FOXR1, NKX2-8, ZNF549, ZNF703, KAT7, MBD4, ZNF365, NR2F2, TAL2, AHR, ZNF581, MYCN, PCGF6, PRDM13, JAZF1, ZNF791, CHAMP1, HOXA1, RAG1, PLAGL2, ZNF141, ZNF461, ZNF234, PITX1, ZNF81, MGA, NEUROG2, ZNF610, NFATC3, PBX1, ZNF284, CXXC1, ZNF329, ZNF518A, FEZF2, ZHX3, DLX4, ZNF648, DMRTA2, SIX4, ZNF554, TEAD1, EBF4, ZNF790, NFATC1, FOXI2, ZNF25, ZNF223, KCMF1, MAFA, ZNF80, ZBTB35, HMGA2, ZNF528, AHDC1, AR, HINFP, SIM2, THAP2, BCL6B, ZNF544, RBSN, RFX6, ZNF225, HOXC8, HSF2, ZNF212, SOX2, SNAPC2, NFIL3, HIVEP1, GBX1, ZNF532, CCDC17, DUXA, TWIST1, ZNF419, ZNF484, RFX3, ZBTB2, CENPS, BHLHA9, MZF1, ZBED4, FIGLA, ZNF281, ZNF98, ZBTB42, OSR1, DMBX1, LHX4, ZNF16, ZNF114, L3MBTL3, SOX21, THAP8, OSR2, SOX4, HNF1A, ZSCAN4, NFAT5, ZNF76, POU6F2, ZNF665, ZNF821, HMGN3, RBPJ, IRF8, MTERF2, ZNF438, ZNF804B, ZNF511, ZNF426, BCL11B, SOX7, HEY2, MAFK, STAT3, ZNF503, HOXD3, ZNF487, PAX9, GATAD2B, ZNF705A, ZNF598, ETV6, PRDM9, SHOX2, ZNF689, AKAP8, ZBTB7A, HOXA5, BNC1, ZNF761, NEUROD2, ZNF667, FOXN2, NFX1, ZNF264, LIN54, HOXB2, ZNF557, E2F4, ZNF583, CARF, GMEB2, VSX1, RUNX1, ZNF846, FOXN3, HES7, GATA1, TGIF1, ZNF850, PREB, ZNF836, HIVEP3, ZSCAN29, RELA, FOXS1, DRAP1, HOXA6, FOXD4L6, CPXCR1, ESR2, ZNF280C, ZNF442, ZNF260, ZNF829, POU3F1, RUNX3, TBX3, FOXD4L3, SP4, TP73, ZSCAN5C, ZNF35, ZNF783, ZBTB14, ZNF875, ZBTB20, MBNL2, ZNF148, OTP, RXRB, HOXD8, SP140L, ZNF585B, ZBTB44, ZNF678, ZFP3, HOXA13, SOX8, BAZ2A, HOXA11, ISX, ZNF585A, EPAS1, PAX4, ZNF248, TMF1, RFX2, ZNF33A, TCF7L1, PHOX2A, HES1, EGR4, THRB, GFI1, AKNA, HOXD12, RAX2, ZNF232, NR5A2, ZNF507, MAFF, ZNF345, ELF3, CUX2, ZNF500, POU2F1, FOXO3, ELF5, PROX1, SP110, ZIC1, USF1, FIZ1, REL, BATF, ZNF605, RAX, HSF4, DACH1, ZNF304, ZNF671, ZGLP1, ZNF366, KIN, IRX1, PATZ1, MTERF4, PAX6, VENTX, TCF12, KLF1, ETV2, CREB5, ZNF784, FOXP4, RHOXF2, TBPL2, NEUROD1, NCOA1, NANOGP8, DOT1L, FOSL1, ZNF429, EEA1, ZSCAN1, ZBTB8B, ETV7, SPZ1, MYPOP, MEOX1, FOXM1, IRX6, ATF2, ZNF623, FOXJ2, TEAD4, ZNF572, FOXH1, ALX1, BATF2, ZBTB10, HOXC12, ZBTB18, NKX2-1, PPARD, SPDEF, ZBTB5, NFXL1, TCF21, PPARA, ZNF699, LHX2, LHX6, ASCL2, HOXB1, ZEB2, ZNF514, ZNF334, PCGF2, ZNF221, ZFAT, IRX2, ZNF485, SP2, NKX6-3, CDX1, NKX3-1, FOXP2, TET1, ZNF654, PLAG1, HAND2, ZNF726, HMX2, POU2F3, ATF6B, ZNF99, EVX2, ATF3, ZSCAN5A, ZNF3, DMTF1, IRF4, ZNF439, CDC5L, SALL1, ZNF69, CEBPA, ZNF749, ZNF160, CDX4, PHOX2B, ZNF397, SREBF2, GPBP1, PRRX1, ZNF629, HOXC10, IRF6, POU5F1B, ZNF626, ZNF770, GCM1, KLF14, ZNF428, ZNF18, ZNF644, ZNF280A, PRDM1, TRAFD1, PEG3, KLF10, TCF15, TFCP2L1, AKAP8L, ZNF257, MBD6, HOXD1, ZNF813, THAP11, ZBED3, HOXB4, ZNF274, NME2, ZMAT1, ZNF587, MAX, NKX2-3, ZNF311, ZNF2, FOXR2, ELK3, ZNF774, NKX1-1, CENPX, NFE2, MBD2, ZNF384, PROP1, TBX4, MBD1, NFE2L1, ZBTB1, ZNF746, DNMT1, SOX14, HOXA10, NOBOX, TBX1, DMRTB1, NR4A3, ZNF766, BCL11A, MEIS1, MSANTD3, NPAS4, IKZF5, DMRTC2, RXRA, PRDM5, KCNIP3, GBX2, TGIF2LX, ZNF580, TBX19, FERD3L, ZNF607, ZNF786, ZFTA, ZNF653, ZNF280D, SATB2, CREM, YY2, NPAS1, BARHL1, ZNF691, ZNF555, HOXB9, ESR1, ZNF267, PRDM10, HIC1, ZFHX2, BACH2, TCF4, NFATC2, ZNF566, ZNF530, ZNF883, ZNF431, CXXC5, HIF3A, HIVEP2, ZNF354A, CRX, ASCL4, ZFP42, ZNF512, ARHGAP35, ZNF217, YBX1, ZNF385A, SCX, ZNF713, TBP, ZFP62, ZSCAN22, ZNF714, ZNF575, RBPJL, PRRX2, ZSCAN20, ZNF529, MAFB, DMRT1, ZNF524, ARGFX, ZBED6, SIX2, SRY, E2F2, CEBPB, ZNF135, BNC2, CGGBP1, ZBTB49, SP3, HOXB3, ZNF578, TCF3, ETV5, NR2C2, FOXI1, VAX1, ZBTB17, TLX1, ZBTB7C, CLOCK, HMG20B, ZNF717, SMAD3, AHRR, ZFP41, SOX12, TIGD2, ASCL5, ZNF154, TOPORS, ZBTB6, DLX3, SHOX, ZNF705G, ESRRA, ZKSCAN3, FOXO1, ZNF92, ZNF608, ZNF845, FLI1, ZNF560, PKNOX2, TP53, FOXI3, CREB3L4, PGR, ZSCAN9, TSHZ3, GATA6, LTF, LMX1B, SAFB2, POU3F2, MYRFL, ZNF140, NPAS3, ZNF772, ZHX1, HSFY1, ZNF143, TFDP1, ZNF181, ZNF318, ZNF547, ZNF302, SCRT2, PTF1A, TCF7, LHX8, HNF4A, ZNF174, JUN, TBX22, ZNF8, ZNF91, ZKSCAN4, ZNF649, SPI1, TGIF2, ZMAT4, ARID3B, ZNF564, CBX2, CENPB, SGSM2, SP8, ZNF219, ZIC5, ZKSCAN2, ZNF526, ZNF805, ZNF488, MLXIP, AEBP2, HLF, NKX2-6, OVOL2, JRKL, PRDM4, UNCX, RARB, ATF5, FOS, ZFP92, SETDB2, MYF5, MYBL1, SMAD4, BHLHE40, ZNF205, ZBTB26, CC2D1A, KLF16, ZNF543, ZNF747, GSC2, ZBTB40, ZNF74, ZNF639, NFE2L3, THRA, TSC22D1, NR3C2, ZNF383, PHF21A, ELK1, ZNF562, BARHL2, VSX2, TEF, NEUROD6, IKZF1, ZNF124, PA2G4, SP100, ZNF695, ZNF776, ESRRB, FOXK2, ZNF24, ZBTB21, ZNF799, ZNF710, ZBTB16, CBLL2, ZIM3, SRF, ZNF420, ZNF214, CDX2, BHLHE41, NRL, DEAF1, NEUROG3, MSANTD4, TIGD5, PROX2, ZBTB45, ZNF705D, EOMES, ZNF512B, THAP3, ZNF682, DMRT2, MYOD1, ZNF197, ZBED5, EGR1, ZNF200, IRF2, TBR1, ZNF253, ZNF121, MLX, MTERF3, MYNN, FOXN1, FOXA3, ZNF546, HES6, MYT1, EN1, NPAS2, IRX5, ZNF425, ZNF551, BBX, ZFP1, EMX2, MAF, TET3, ZBTB38, ZNF256, MYBL2, ZNF563, FOXD3, HES2, ZBTB48, ZNF132, ZNF502, PITX3, ARID3A, ZNF230, ZNF692, ZNF606, ZFP14, DPRX, ZNF787, ZFHX4, NR5A1, KLF5, DDIT3, ZNF571, ZNF521, TPRX1, ZNF615, PHF1, ZBTB46, ZNF337, ETV1, HOXB8, ZSCAN30, ZNF596, CEBPD, LBX2, OLIG3, NR0B1, ZNF613, ZNF180, TTF1, ONECUT1, PURG, ZNF138, RHOXF1, NR6A1, AHCTF1, POU4F1, SOX17, SCMH1, KLF2, NCOA2, ATOH8, REPIN1, ZNF335, CENPA, ZNF711, ZNF417, PRDM2, DR1, HOXC5, ZBTB11, LYL1, ZSCAN5B, ZNF561, CIC, ZNF888, ZIM2, ZNF229, NAIF1, ZSCAN25, THAP12, SALL3, ELF4, BHLHE23, ZNF44, TBX15, ZSCAN21, HOXB13, YBX2, FLYWCH1, ISL1, IRF7, PURA, ZNF195, NR1I2, STAT5B, DPF3, ZFP91, NHLH1, ZNF157, RARG, SKIL, PRDM8, ZNF674, FOXD4L4, HOXA9, CREB3L1, BSX, ZXDA, ATOH1, E2F8, MSC, ZNF780A, ZNF860, ZNF493, NR2F1, ZNF628, GRHL1, ZNF19, SCML4, ZNF844, HOXD13, GLI2, INSM2, ZNF735, ADNP, ZNF286A, SOX18, ZNF496, FOXE1, SEBOX, ZNF570, ZNF45, ZNF331, ELF1, ZNF614, ZNF773, FOXD2, CUX1, RELB, CREBZF, ZNF263, CAMTA2, BHLHE22, ZIC3, MNX1, KDM2B, GLI4, PRDM14, HMBOX1, ZNF677, CEBPG, HMX3, POU4F3, HMX1, FOXC2, EVX1, ZBTB12, ZNF350, ZNF433, POU2F2, ZNF101, MEIS3, SP7, FOXG1, ZNF646, SOHLH1, ST18, GATA5, ZNF497, ZNF831, ZNF800, ZNF510, ZNF184, ZNF696, HOXB5, ZNF319, IRX3, MTF1, RHOXF2B, GATA2, ZNF804A, ZNF443, PURB, CREB3L2, ZC3H8, CSRNP1, ZNF410, ONECUT3, FOXO6, MSX1, ZNF823, ZSCAN10, ZBED1, CTCF, FOXJ1, ZNF527, ZNF17, FOXD4, GATAD2A, THAP4, TFEB, ZSCAN31, RORA, ZNF513, ZNF559, ZNF641, SKI, POU6F1, ZNF385D, ZNF254, PHF20, ZNF385C, DLX6, TBX6, ZNF20, NKX3-2, ZNF404, L3MBTL1, ZNF202, TBX20, MXD1, ZNF687, ZNF211, NFATC4, ZNF215, MESP1, ZNF597, ZNF708, ZNF589, GTF3A, FAM170A, ZNF22, ZNF700, CREBL2, HOXA3, GPBP1L1, ZNF474, CREB3, ZNF483, ZNF675, HOXC6, VEZF1, GTF2B, PAX1, ZNF785, GTF2I, ZNF136, ETV4, THAP6, GATA4, RUNX2, SIM1, MEF2C, ASH1L, ZNF672, NR1I3, STAT1, IRF9, FOXB1, ZNF296, EBF3, ATF4, ZNF235, PAX5, ZNF891, ZNF778, ZNF679, STAT5A, ZNF90, SCRT1, HOXD11, HOXA4, THAP5, NKX2-4, ZNF83, ZNF208, TEAD2, BARX1, VAX2, HIC2, ZNF676, CREB1, CTCFL, KLF15, ZNF23, SATB1, DBX1, ZNF282, ZBED11, RFX4, TFDP3, ZNF268, HNF4G, ZNF418, DBX2, ZNF84, ZNF12, NFYB, ZNF729, CEBPZ, ZNF444, ZNF655, POU1F1, E2F3, THAP7, TIGD7, ZNF517, ZNF763, ZNF879, OVOL3, ZNF490, ZNF565, PPARG, HES5, ZNF322, GLI3, ARX, ZNF492, RBAK, ZNF48, FEZF1, ZNF408, GLYR1, RFX8, STAT6, ZNF440, ANHX, RREB1, ZNF709, ZNF619, NEUROD4, ZNF595, SIX6, ZNF764, ZNF480, ZNF266, ZNF79, ZNF625, SP6, FOXL2, ZNF436, ZNF609, OLIG1, CREB3L3, HESX1, RXRG, CASZ1, GSX1, NR3C1, ZNF518B, IRF1, ZSCAN2, DMRTA1, MAFG, KLF9, ZNF77, GCM2, SNAPC4, ZBTB47, TWIST2, ZNF670, MNT, ZNF716, JRK, FOXP3, ZNF658, ZNF57, ZNF26, TFAP2E, CAMTA1, ZNF624, ETV3L, NR2F6, NANOGNB, KMT2B, ZFP28, ZNF853, ZNF587B, RLF, ZBTB39, DMRT3, ZNF652, BMAL1, ZNF705B, ZBTB43, GLIS3, ZNF577, LEF1, MITF, PKNOX1, NFE2L2, TCF20, PRDM16, BACH1, MECOM, ZNF841, ASCL3, DLX5, ZNF30, ZNF771, ZBTB32, ZNF792, CCDC169-SOHLH2, MYSM1, TFCP2, ZNF142, ZSCAN16, ZBTB22, FOXE3, E4F1, ZNF506, BRF2, FBXL19, ZBTB33, RORB, ZNF750, ZNF536, ZNF71, KLF8, ZNF516, HOXC4, ZNF112, ZNF469, HAND1, ZNF599, SRCAP, NR4A2, HSFX2, ZNF276, NFYA, FOXN4, ZNF697, FEV, E2F7, ZNF843, SIX5, THAP1, ZNF878, ZNF93, ZNF600, ADNP2, ZNF416, FOXL1, MSANTD1, PLAGL1, DPF1, HOXC13, TAL1, ZNF75D, THYN1, SPIB, DZIP1, ZNF75A, TFAP2D, TFAP2C, NR1H4, NR1D1, TGIF2LY, PRMT3, E2F1, SP140, SOX15, E2F5, STAT4, CHCHD3, CEBPE, GMEB1, LHX9, ZFX, ZNF146, KLF13, ZNF728, MLXIPL, ZSCAN26, ELK4, ZNF688, ZNF621, HSFX1, HSFY2, SP5, ZFPM1, ZNF394, ZNF385B, RFX7, ZSCAN18, ZNF814, FOXP1, HHEX, ZNF100, ZNF165, IRX4, NFYC, TCF23, SOHLH2, MSGN1, HELT, BAZ2B, NR4A1, VDR, TIGD1, MBD3, ZFP2, ZNF777, ZNF573, ZNF275, TRPS1, ZNF34, PITX2, ZNF569, SP1, ZNF10, ZNF367, ZNF362, EMX1, ZNF793, ARNT, TERF1, ZNF407, ZNF470, PRDM15, ISL2, ZNF382, NR1H3, ETV3, FOSL2, ZNF451, ZNF155, FOSB, ZNF552, ZNF780B, ZNF423, TIGD3, WT1, ZNF354C, ZNF175, ZNF285, ZNF460, ZNF432, LIN28A, REST, RARA, SOX13, TLX2, OTX1, LCORL, ZNF701, NFKB1, ZNF395, TFEC, ZBTB34, ZNF479, SOX5, ZSCAN12, FOXF1, ZNF468, ZNF462, HSF1, SPEN, BHLHA15, SMAD9, ATF1, ZNF326, ZNF582, ZGPAT, ALX4, ARID5A, ZFP69B, POU3F3, SKOR1, ZXDC, NKRF, LMX1A, ZNF789, SETDB1, RBCK1, MYOG, KLF17, MSX2, SIX1, ALX3, NKX1-2, ZNF548, ZNF222, ZNF277, ZNF592, ZNF283, SON, ZNF391, GTF2IRD1, ZNF830, TLX3, ZFP64, TP63, ZBTB7B, ZNF669, ZNF837, MEF2D, SLC2A4RG, NKX6-1, ZNF558, TBXT, THAP10, PRDM12, HDX, MYC, NKX2-2, ZBTB37, CPEB1, POU4F2, ZNF233, ZNF775, KLF12, ZNF189, HOXA2, SOX9, OVOL1, ATF6, ZNF85, ZBTB9, LHX5, ZNF213, PAX3, ZIC2, BATF3, ATOH7, ERG, ZNF134, SAFB, FOXD4L1, MXD4, GSC, CSRNP3, ZBTB4, ZKSCAN5, ZNF239, ZNF14, POU2AF1, MYCL, FOXA2, KDM5B, ELF2, ZNF534, ZNF33B, HES4, ZNF525, SOX10, HOXD10, OTX2, L3MBTL4, ZNF737, AEBP1, TFAP2A, ZIC4, ZNF736, ZNF620, ZNF347, ZNF70, TBPL1, BCL6, ESRRG, HIF1A, ZNF680, SNAPC5, ZNF808, PRDM6, ZNF43, LHX1, ZSCAN32, HES3, AIRE, ZNF28, NFKB2, ZNF236, ARID5B, ZBTB25, ZFP37, TCF24, USF3, ZFP69, STAT2, SNAI3, FOXK1, ZNF467, YY1, ZNF852, MEIS2, ZNF681, TCF7L2, DLX2, ZNF471, ZXDB, TBX21, ZFHX3, ZNF273, ZNF730, GTF2IRD2, ZNF662, ZNF354B, ZNF706, FOXC1, ZFP57, E2F6, JUNB, GFI1B, ZNF491, NR2E3, ZNF586, ZNF449, SOX1, WIZ, EGR2, ZNF396, MEF2A, SOX3, ZNF579, NR2E1, TBX2, PBX4, ZNF880, SPIC, CSRNP2, ZFP82, ZNF324B, SIX3, ZNF333, ZKSCAN1, ZNF668, FOXQ1, ZNF250, IKZF3, ZNF768, ZNF556, NFIB, ZNF7, HOXD4, ZNF616, ZNF865, NFIC, NFIA, HMGA1, ZKSCAN7, ZNF346, MKX, ZFY, RFX5, RORC, REXO4, IKZF4, SOX30, PAX8, ZIK1, TIGD6, ZNF594, TERB1, ZHX2, JUND, ZNF618, TFAP4, KLF11, ZNF816, FOXB2, DNTTIP1, EBF2, PAX2, NRF1, NOTO, ATMIN, TSHZ1, XPA, ARNT2, ZNF683, LBX1, INSM1, ZNF707, TBX10, TBX5, POU5F1, EHF, ZNF740, ZNF441, ZNF177, PBX3, ZUP1, ZNF611, DACH2, POGK, ZBTB8A, TFE3, LCOR, ESX1, ZNF341, PBX2, ZNF287, PDX1, IRF5, SKOR2, MEOX2, ZNF317, ERF, OLIG2, GLI1, GRHL2, ZNF718, SALL2, ZNF541, FOXD1, TSHZ2, KLF7, ZBTB41, BMAL2, NCOA3, SNAI1, KLF4, LHX3, SP9, TET2, FOXF2, ZNF66, ZNF207, ZNF224, HEY1, SREBF1, HOXB7, PRR12, THAP9, TBX18, TFAP2B, ATF7, ZFP90, ZNF576, ARID3C, ETS1, MAZ, ZNF732, EGR3, SETBP1, GSX2, HOXC11, ZNF133, SMAD5, MTF2, ZNF227, ZNF358, DBP, ZNF292, ZNF782, HLX, ZNF727, BARX2, PAX7, GLIS1, HSF5, ZNF827, ZNF324, ZNF107, ZNF540, ZNF37A, GLMP, SMAD1, TCFL5, ZBTB3, ZNF226, POU3F4, HOXD9, NANOG, FOXO4, ZNF445, ZNF414, IKZF2, ZNF574, SALL4, KLF6, ZNF415, ONECUT2, ZBTB24, MESP2, MYRF, ZEB1, TEAD3, ZNF343, XBP1, ZNF473, TERF2, TIGD4, LEUTX, GTF2IRD2B, MECP2, KDM2A, UBP1, MYB, ZNF486, ZNF251, GLIS2, ASCL1, ZBED2, EN2, ZSCAN23, HOXB6, ZNF664, ZNF169, NKX6-2, ZNF724, MYF6, ZNF835, NR2C1, MYT1L, NKX2-5, SMYD3, NACC2, CXXC4, NHLH2, ZNF41, SOX11, ZKSCAN8, ZNF454, ZNF627, ZNF300, ZFPM2, DLX1, HBP1, ETS2, KMT2A, ZNF519, MXI1, USF2, POU5F2, ZNF568, ZNF721, ZNF280B, LIN28B, IRF3, MXD3, JDP2, ZNF182, FOXJ3, PIN1, ZNF704
Column: 41525_2020_159_MOESM14_ESM.xlsx-IR1_TF_ChEA3-Unnamed_3; 41525_2020_159_MOESM14_ESM.xlsx-IR2_TF_ChEA3-Unnamed_3
Caption: (TFs) that regulate this set of 258 RBPs using the ChEA3 program61 (Supplementary Data **13**)  Supplementary Data 13

Genes (710): SERPINE1, TAF3, PNLIPRP2, LPIN1, BRMS1L, SVIL, FLT1, MFN2, EI24, UNC5B, CLXN, WASF2, MYO1B, KIDINS220, RPA2, WDR90, SLC7A5, GSK3B, INIP, DPYSL2, LRPAP1, GOLIM4, KCTD12, MTA1, YWHAG, ATAD5, ACTN1, DUSP7, POLL, ATP5PB, SMC6, DNAJC8, CBX6, MRNIP, RNF13, ANKZF1, CREB3L2, ABHD5, PLD5, XYLT1, DDB1, STMN1, GDF9, CTCF, SUMF1, MYLK, PTGES, NUP62CL, MICALL2, LHFPL6, SLC36A1, LPIN3, ENC1, DQX1, CRISPLD2, NCKAP1, CPSF2, CD274, FKBP7, LMBR1, ACOT7, NRBP2, NR3C1, RBPMS2, NODAL, SH3BP2, BLTP3B, SIAH1, ALDH1A3, CLBA1, VIRMA, MAP3K20, EFR3A, UTRN, ME2, COL5A2, GDE1, CSTF1, ST3GAL4, CALN1, LPP, QKI, CERS6, APOBEC1, USP34, TIPIN, ZYG11B, NSD1, PTPRG, BNC2, CLIC6, ROR1, MYO1E, PIK3CA, PLEKHO2, PLXNB1, NRXN3, LIMK2, PJA2, PTPN11, SASH1, LDB2, ZNF195, BGLAP, ANKRD10, ECE1, RAB8B, POLG2, DCUN1D1, PLAUR, CHSY1, MPDZ, CDH13, NME7, IFITM5, PDE7A, TBCEL, REM2, OXCT1, CPE, MSH2, MTERF2, PTPN6, SLC1A2, OGFOD2, CCBE1, ZNF337, IKBKB, DMTF1, GTPBP8, ANTXR1, COMMD2, SARS1, DIXDC1, EIF2S1, SCAPER, ZNF207, CLIP1, VPS45, RBPJ, MOSPD1, NR6A1, TTF1, RIF1, NANOG, NFATC3, SLFN11, MTF1, PRSS23, ACTG2, PRKAR2A, NUDT11, PTAFR, SCEL, HSD17B3, ABCB6, SORBS1, PPP2R2B, EXT2, RREB1, EFCAB10, SLC30A6, TTC29, TMEM120B, PI4KB, NEGR1, ENOSF1, IPO11, HSD11B2, SESN3, NIPAL3, SAMD9, ZBTB33, LHX4, ADAM23, CSNK1A1, TINF2, RNF121, MANBA, TSPAN11, ATF7IP2, PRICKLE1, ATP1B3, RCSD1, GREB1, ARHGAP35, LUC7L2, CD109, CYBRD1, H2AC21, VMP1, KIF20B, CDK10, ADA, ALS2CL, NDRG3, PDGFC, SDC3, PEX3, PXK, PASK, ZNF774, IGDCC4, COPS8, PLAAT4, PALLD, KIF2A, AMER1, BCL2, REV3L, KLF12, HNRNPDL, ALPK1, NOL3, VCAN, NUDT13, PRKAB1, ZCCHC24, ANO6, COL27A1, IVL, FILIP1L, MYO9A, AMOTL1, GLI3, CRISPLD1, KMT5C, GTF2IRD2B, ABCC4, EIF2B3, SULF1, LRP1, L3MBTL1, SUSD1, CTRL, FEZ1, TCF4, TEAD1, CHST3, ABCG4, NFE2, PGM1, SLC29A3, ACBD4, CYTH1, AS3MT, THBS1, ING5, MLH1, PDLIM5, ADAP2, STT3A, SLC12A6, KDSR, AGL, ELMOD3, KDM4C, DNAJB5, NEXN, GAS7, GNG12, ATP10D, CEP19, BMPR2, SF3A3, CRAMP1, TMTC1, TENT5C, SRSF5, TSC2, PCGF3, SERPINA1, PLOD2, CPLANE1, KMT2A, SPINK4, MINDY2, CD82, DCUN1D4, ROBO1, DSTYK, RAB10, HIP1R, GM2A, CALD1, ST3GAL3, GPCPD1, F2R, ZC3HAV1, RBL1, TSPAN18, CNOT6, DOCK9, SH3BP5, CATSPERG, KIF1B, C14orf132, TMEM63A, GEMIN5, CCSER2, LANCL1, PHAX, DLC1, SEC23A, FCHSD2, NMU, MBD5, TECPR2, PPP2R5E, ELMOD2, SLC6A6, SOS1, SNN, BLNK, SHC4, MOB1A, MARCHF4, RAB24, TYRP1, ABCA1, MTMR6, GPR155, ZBTB4, ABCC3, MITF, LAMC1, CYRIA, DNAJC18, RHOT1, PAWR, UNK, MSH6, TMTC3, AGPS, DFFA, OGT, FAM111A, BACE1, PDGFRB, VPS9D1, ADRB2, BBX, COL5A1, COL6A3, SALL2, SLC39A6, ARHGAP10, CDH11, WDR5B, POGZ, LSM3, GPN1, MYO5A, ASH2L, MIMS2, CEL, CEP120, GNB1, N4BP2L2, ATP8A2, N4BP2L1, NRP2, CUL2, EPS8L2, RBMS3, ITGB6, PCNX2, PPM1L, CCDC60, POLR2H, CHEK1, NUAK1, MAFB, PCDH10, GAL3ST4, SGCB, BTBD19, TLR8, HEG1, CDC42, PRKDC, STRADA, KCNJ12, KRT15, CCDC78, LMNB1, PHF20, ZNF148, ZNF789, CCNL1, RAB31, SLC6A15, MTMR11, SLC26A2, DUSP5, ELK4, TCERG1, RTN4, LARS2, TRPC7, TRPV3, MTCL2, SNX2, LAT, ZMIZ1, HTT, C1QTNF7, FAM169A, DGKH, SLIT2, GASK1B, FAM186A, TMOD2, MERTK, ABHD4, ADAT2, SEMA3A, KRI1, RTL5, POPDC1, SACK1A, TSEN2, CUL9, PTPRO, CAMSAP1, VPS13B, NAA50, KDM4B, COL20A1, CAV1, ARID3A, MGA, RALA, EREG, UBE4B, EPHA5, ELP4, EFEMP1, GDI2, DNAJC6, MDM4, SULF2, OXR1, AP1S3, EID1, CTDSPL, FUCA1, IFT56, AGBL2, SCML1, SLC20A2, CDC50A, MYH10, NT5E, NADSYN1, NR4A3, SMC1A, SACS, BMP2K, PCNX1, GLG1, XXYLT1, TLR4, WDR7, POLR3G, FAXDC2, TOM1L1, CATSPERD, CCDC117, MMADHC, ITGA9, TERF1, MICAL2, ABCC2, ITFG1, DNAJC2, NBN, EVI5, AKT3, PLEK, ARHGEF12, GLI4, COA7, LDLRAD4, ARHGEF6, MDFIC, DNAH1, MAN1A2, SLC25A16, MAP4, HPSE, CEP152, CELA3A, MRI1, NAV3, STAT6, NXPE3, TP53BP1, GINM1, SLC37A2, TMEM200A, SLC12A2, CAPN7, DDB2, FBXW7, NDC1, RSPO3, DDIT3, EIF4G3, RGMA, UBR3, PIGF, PODXL, MXRA7, MACF1, PRICKLE2, CYP3A5, AUNIP, BCAR3, SNRNP48, ACP6, NEK1, NID2, SLC25A45, VANGL1, GRK5, FADS2, DMRT3, FAM13C, LAMA3, MBNL2, UBXN2A, TOP2B, SCLY, NEK8, STARD4, WHRN, PER2, AP3M1, PAQR6, PARVA, LUC7L, RECK, DAAM1, TXNDC15, RBM14, RHOBTB3, NEURL1B, APC, PPP3CA, ANXA1, HIVEP1, NUDT9, ADARB1, NUCLEOLIN, CALML6, TRIM29, NIN, IL11, IRF9, STX1B, TBC1D9, EEIG2, DOCK7, KCNMA1, USP6, RAD23B, USP9X, FOXN3, COL4A1, CBL, FBN2, PCDH7, PDE3A, PIDD1, SORL1, THSD4, DYNC1I2, FADS1, FLNA, BCL2L11, ADCY3, LTBP2, SETBP1, ZFYVE9, TRA2A, PATL2, RDX, TRAK2, TGFBR3, AGAP9, MYO3B, RBM44, PEAK1, ATG7, MYBPC3, SLC13A4, DCLK1, MAMDC4, DDX10, ENDOD1, MYL2, COQ4, CTNNA3, IL33, PLAAT1, TEPSIN, PJVK, RALBP1, MMP2, CGN, CFAP276, TUBB6, CSPG4, RRM1, AR, BCL2A1, PAK2, MOXD1, CSF1R, TMEM184C, GPHRB, MYC, DGKI, RRM2, THUMPD3, CKAP5, RSF1, UBE2G2, PPP1R8, DCLRE1B, TNFRSF10B, CDKL2, TLX2, EDEM1, PAG1, EIF2AK2, CSNK1G1, ESRP2, CEP97, KLRK1, STX16, ALDH7A1, ZBTB5, AP3B1, ANKRA2, GBE1, SYNC, TPST1, TRAF4, SEMA3C, CRIPT, LCAT, PHLDB2, CLIC5, KCTD20, FITM2, DDX56, EIF4E, MAP1B, DKK3, PTPRZ1, GNAI3, EIF2AK4, DDX1, LUZP1, RNASEH1, CNTN1, UBA2, TJAP1, PRKRIP1, ZDHHC1, BAZ1B, ZNF423, TMEM243, ANKRD27, FTO, ADCY1, RASSF2, HSPA8, MTDH, STAG1, EML1, ARSJ, SV2A, CEP43, SRPX2, GHR, GJB4, LRRC37A3, ACTA2, ITPRIPL2, ARSK, RABL2A, TMEM52, AXL, CEP68, STK3, TMCC3, COL12A1, NDRG4, DHRS2, ITCH, HOMER1, LTBP1, ARHGAP42, GABPB2, KCNQ5, CCDC110, FOXF1
Column: 41525_2020_159_MOESM14_ESM.xlsx-p53_targets_sig_deseq2-Supplementary_Data_13_Transcription_factors_regulating_RBPs
Caption: (TFs) that regulate this set of 258 RBPs using the ChEA3 program61 (Supplementary Data **13**)  Supplementary Data 13

Genes (708): CDC42, IRF9, TRAF4, MBD5, LDLRAD4, FBN2, TMEM52, CCDC117, EID1, VPS45, KCNJ12, PHAX, MTF1, LRRC37A3, RBPMS2, LCAT, AGPS, CEP19, HOMER1, SLC20A2, VPS9D1, CBL, LUC7L2, BCL2L11, GINM1, VIRMA, AGL, NEXN, TCERG1, RDX, UBR3, UNC5B, ROR1, NCKAP1, NADSYN1, SASH1, ACTG2, CNTN1, CDK10, NIPAL3, SMC6, GPHRB, TRPC7, CUL9, MITF, TEAD1, AP3M1, MANBA, FBXW7, CEP97, ZNF337, PEX3, MICAL2, KIF1B, BLTP3B, GREB1, PRKDC, POLR3G, DYNC1I2, DCLK1, SF3A3, TLR4, MYO5A, STRADA, PLAUR, POPDC1, THSD4, TINF2, CAMSAP1, MGA, DNAJC18, TENT5C, COQ4, CCDC60, DDX10, RBM44, SALL2, ZNF423, ENC1, GDF9, MYBPC3, CNOT6, GJB4, COL20A1, SLC26A2, FADS1, OXR1, IGDCC4, ADA, IVL, FITM2, UBXN2A, CHEK1, PCDH10, MYC, PRKAR2A, CERS6, ADAM23, SLC6A15, NBN, EIF4E, GASK1B, PATL2, COPS8, PNLIPRP2, TSEN2, LTBP1, MERTK, FADS2, REM2, CEP68, NMU, VCAN, HSD11B2, SIAH1, DSTYK, MSH2, CRISPLD1, STX16, WDR90, PALLD, LUZP1, GNAI3, KIF20B, DDX1, NXPE3, CYTH1, CRAMP1, SORL1, NEURL1B, LMNB1, PEAK1, MOB1A, SULF1, SV2A, FTO, SH3BP5, BMPR2, CUL2, SLC12A2, ZBTB4, MYO3B, PRICKLE2, KRT15, NR3C1, ITPRIPL2, DCUN1D1, NUDT9, USP9X, PIDD1, ATF7IP2, LDB2, NID2, ADRB2, EDEM1, FLT1, TMCC3, MSH6, EIF2B3, NDRG4, STT3A, KDM4B, MPDZ, RNF13, HIVEP1, NANOG, GABPB2, TAF3, CYP3A5, CATSPERD, ABCA1, ABCC4, PHLDB2, GDI2, NUDT13, BLNK, CTDSPL, SYNC, GHR, NRXN3, OGFOD2, PCGF3, CSPG4, ECE1, CBX6, CD274, UTRN, ESRP2, NIN, NT5E, KCNQ5, RASSF2, NUCLEOLIN, ZNF789, RECK, LAT, PER2, TBC1D9, COL27A1, TEPSIN, KCTD20, USP34, CEP43, DUSP7, ELMOD3, MAFB, CALN1, PTPRO, MRNIP, CLIP1, TLX2, ZC3HAV1, RTL5, MACF1, ANKRD27, PLAAT1, TOP2B, PRSS23, KLF12, ROBO1, ST3GAL4, MYL2, CALML6, MTDH, IPO11, HPSE, THUMPD3, DMRT3, WHRN, TMEM200A, SCEL, DLC1, OXCT1, FCHSD2, CCNL1, HIP1R, KCTD12, FKBP7, DOCK9, NR4A3, POLR2H, DNAJB5, F2R, UBE2G2, SOS1, POGZ, AS3MT, INIP, MAN1A2, PDE3A, TYRP1, WASF2, RAB31, PODXL, NRBP2, PDGFRB, HEG1, AUNIP, ME2, ZDHHC1, SUMF1, SLC25A16, SHC4, GBE1, MLH1, GOLIM4, CFAP276, SERPINE1, CD82, FAM111A, RSF1, CREB3L2, MTMR11, PPP2R2B, SLC7A5, SCAPER, TMEM243, PRKAB1, NODAL, THBS1, APC, STX1B, RBM14, STAG1, PASK, SNRNP48, UNK, FAM169A, KDM4C, STK3, RAD23B, RNASEH1, DGKI, GNG12, STMN1, EIF4G3, SAMD9, MICALL2, POLG2, HSD17B3, NDC1, AR, SLC37A2, N4BP2L1, PLOD2, CDC50A, PTPN6, KMT2A, DDIT3, ANKZF1, MXRA7, LRP1, LSM3, PCNX2, TTF1, SRPX2, EREG, DMTF1, ALPK1, TLR8, MYO1E, TSC2, CCBE1, ZNF774, EML1, NAA50, TRPV3, EIF2S1, KRI1, TBCEL, RCSD1, CSNK1G1, LARS2, DDX56, GPCPD1, CALD1, SEC23A, LHFPL6, ADCY3, SEMA3A, ACTN1, BTBD19, MDM4, LPIN3, IL11, PARVA, CSF1R, SLC25A45, RRM2, ATP5PB, FOXN3, GPR155, PTAFR, TNFRSF10B, NRP2, ATP10D, MRI1, VANGL1, RALBP1, C1QTNF7, ATAD5, RHOT1, NDRG3, PCDH7, GTF2IRD2B, SLC29A3, ACTA2, QKI, NUDT11, PRKRIP1, COL5A2, DQX1, SLC1A2, ST3GAL3, PAWR, SACK1A, CHST3, ADARB1, PIGF, BMP2K, ING5, MYH10, LPIN1, ABHD4, NEK8, SLC36A1, KCNMA1, ADCY1, RABL2A, CATSPERG, ACBD4, FAM13C, RRM1, CSTF1, TPST1, GPN1, ARHGAP35, TRAK2, XXYLT1, RGMA, LHX4, SH3BP2, IKBKB, CELA3A, DGKH, DUSP5, TJAP1, PDE7A, PJVK, NR6A1, SGCB, MMP2, PPP3CA, TP53BP1, AGBL2, ABCC2, ZCCHC24, KMT5C, CYBRD1, AXL, SUSD1, AKT3, PAQR6, ATP1B3, SCML1, TUBB6, UBE4B, SVIL, TMTC1, ACOT7, SCLY, NFE2, GRK5, BAZ1B, SLC12A6, PTPRG, FLNA, CEL, PLXNB1, CLBA1, USP6, ABCC3, ASH2L, RBPJ, ENOSF1, H2AC21, ANKRD10, CD109, FOXF1, TMOD2, DCUN1D4, ZYG11B, MAP1B, AGAP9, SETBP1, TGFBR3, SLFN11, FILIP1L, DDB2, PLAAT4, SRSF5, PTPRZ1, SACS, ADAP2, CRIPT, TCF4, YWHAG, DPYSL2, DIXDC1, KLRK1, GNB1, RHOBTB3, PRICKLE1, ATP8A2, CEP120, PJA2, RALA, ANTXR1, ZBTB5, PLEK, BNC2, KIDINS220, PHF20, MYO9A, SNX2, ITGA9, RREB1, TXNDC15, BACE1, FAXDC2, RAB8B, PLEKHO2, SORBS1, AMER1, NUAK1, AP1S3, CCDC78, MOXD1, CKAP5, PLD5, IFT56, GSK3B, SNN, EFR3A, ANKRA2, GAL3ST4, LRPAP1, PAK2, LAMC1, EVI5, ITGB6, BCL2, CDH13, LIMK2, ABHD5, TERF1, GTPBP8, ARHGEF12, ALDH1A3, CPSF2, SLC6A6, VMP1, PPP1R8, BCAR3, ZNF195, LPP, NAV3, ELMOD2, RAB10, GLG1, DHRS2, EIF2AK4, SPINK4, ARHGEF6, COA7, EXT2, SLC30A6, TMEM184C, PPP2R5E, LTBP2, CRISPLD2, CLIC6, NUP62CL, RBMS3, CLIC5, MYO1B, TRA2A, TECPR2, IL33, PDLIM5, SEMA3C, TMTC3, ZNF148, CHSY1, EFEMP1, MTMR6, TRIM29, TSPAN11, POLL, EPS8L2, VPS13B, MFN2, ELK4, RIF1, COL5A1, SERPINA1, CCDC110, CYRIA, COL4A1, COMMD2, BRMS1L, CCSER2, MDFIC, ANXA1, DNAJC2, RAB24, UBA2, ALDH7A1, PDGFC, ZMIZ1, ABCB6, DDB1, LAMA3, HNRNPDL, MAP4, FAM186A, PGM1, ZFYVE9, GM2A, EI24, GLI4, STAT6, MTA1, LANCL1, AMOTL1, COL6A3, C14orf132, CSNK1A1, NFATC3, EEIG2, ENDOD1, NEGR1, PPM1L, ITFG1, ARHGAP10, CEP152, TOM1L1, BBX, ATG7, MINDY2, RPA2, ALS2CL, STARD4, ABCG4, ADAT2, WDR5B, ELP4, MARCHF4, EIF2AK2, MIMS2, DAAM1, DNAJC6, PTGES, CTCF, L3MBTL1, ARSJ, PTPN11, GDE1, SLC39A6, CTNNA3, SULF2, NSD1, ZBTB33, CAV1, MYLK, CDKL2, PI4KB, APOBEC1, ANO6, CTRL, WDR7, CPLANE1, TMEM120B, TTC29, CLXN, FEZ1, ACP6, CPE, TIPIN, NME7, SMC1A, IFITM5, EPHA5, DOCK7, GEMIN5, SLIT2, TMEM63A, MMADHC, XYLT1, SESN3, FUCA1, NOL3, DFFA, ARHGAP42, LUC7L, KDSR, ITCH, PXK, ARID3A, GAS7, DNAH1, CAPN7, NEK1, OGT, CGN, MAMDC4, COL12A1, PAG1, TSPAN18, REV3L, DKK3, ARSK, AP3B1, CDH11, SDC3, SLC13A4, HSPA8, HTT, RTN4, N4BP2L2, EFCAB10, RNF121, LMBR1, MTERF2, ZNF207, BCL2A1, DCLRE1B, BGLAP, GLI3, PIK3CA, DNAJC8, RSPO3, RBL1, MTCL2, MBNL2, KIF2A, PCNX1, MOSPD1
Column: 41525_2020_159_MOESM14_ESM.xlsx-p53_targets_sig_deseq2-Unnamed_1
Caption: (TFs) that regulate this set of 258 RBPs using the ChEA3 program61 (Supplementary Data **13**)  Supplementary Data 13

Genes (62): DNAJC2, ZC3HAV1, TCERG1, MTDH, LUC7L, HSPA8, SLC7A5, ACTN1, NUCLEOLIN, LRP1, STT3A, PPP1R8, CPSF2, HNRNPDL, SMC1A, EIF4G3, ZCCHC24, EIF2S1, KRI1, CSTF1, MYO5A, RRM1, SNRNP48, TSEN2, RTN4, CDC42, UNK, PHAX, MACF1, RDX, RAB10, PRKDC, RBM14, DDX56, DNAJC8, ADARB1, VIRMA, POLR2H, MBNL2, SF3A3, ZNF207, DDX1, EIF2AK2, GDI2, SRSF5, KCTD12, NOL3, EIF4E, MAP4, LSM3, DDX10, QKI, TRA2A, SEC23A, YWHAG, GEMIN5, DPYSL2, ESRP2, RBMS3, FLNA, RBPMS2, ANXA1
Column: 41525_2020_159_MOESM14_ESM.xlsx-p53_targets_sig_deseq2_rbp-Supplementary_Data_13_Transcription_factors_regulating_RBPs; 41525_2020_159_MOESM14_ESM.xlsx-p53_targets_sig_deseq2_rbp-Unnamed_1
Caption: (TFs) that regulate this set of 258 RBPs using the ChEA3 program61 (Supplementary Data **13**)  Supplementary Data 13

Genes (16): SPPL2B, TANGO2, EWSR1, SLC25A28, HNRNPL, PARP6, NSMF, SELENOO, ECHDC2, FCHSD1, ERVK3-1, CYBC1, POFUT2, SFXN3, SRRT, WDR73
Column: 41525_2020_159_MOESM8_ESM.xlsx-prognostic_IR_events-Unnamed_1
Caption: predictive for pancreatic cancer clinical outcome, when only 13 would be expected (Supplementary Data **7**)  Supplementary Data 7

Genes (38): PGAP2, BICDL1, IL17RE, IFI27, ENOSF1, ANKS3, TMPO, UBXN11, SLC35E2B, TMEM51, CD47, ZFAND6, GIPC1, CD44, SEC31A, CD40, SEC16A, SUN1, NBPF19, DMPK, MYO6, ANXA4, EVA1C, NBPF14, ERCC1, MLPH, SYTL2, ZSWIM7, CTSC, RABL2A, PTPN18, CD46, MANBAL, FANK1, ANAPC10, LETMD1, SLC35B1, TARS2
Column: 41525_2020_159_MOESM3_ESM.xlsx-top_NMF_MES-Unnamed_1
Caption: 0.08; IR, 565 events (s.d. > 0.1); A5, 595 events (s.d. > 0.06); A3, 60**2**  Supplementary Data 2

Genes (24): CLK2, CALCOCO1, ANKZF1, SPSB3, PLXNB1, NBEAL2, ABCC3, USP34, CDK5RAP3, TMEM63A, ULK3, SH2D3A, S100A13, CIDEB, QTRT1, CPSF1, HNRNPH1, CDK10, SPPL2B, RHBDF1, PHKG2, ATG4B, PARP2, ACADVL
Column: 41525_2020_159_MOESM3_ESM.xlsx-top_NMF_IR-Unnamed_1
Caption: 0.08; IR, 565 events (s.d. > 0.1); A5, 595 events (s.d. > 0.06); A3, 60**2**  Supplementary Data 2

Genes (38): SEC31A, LRRFIP2, MRPL55, GOLGA4, ABI1, SLX1A, ZNG1F, MORF4L2, ADAM15, DST, CD47, ESYT2, TPM2, RPLP1, NUMB, ACTN1, BRD8, PUF60, ITGA6, ADD3, PDGFA, ZNF207, MPRIP, FLOT1, SLAIN2, PAM, METTL25B, MAP4K4, MARK2, CTNND1, LGALS9, HLA-DMB, METTL26, NCOR2, TSPO, EPN1, MYL6, ACOT9
Column: 41525_2020_159_MOESM3_ESM.xlsx-top_NMF_ES-Unnamed_1
Caption: 0.08; IR, 565 events (s.d. > 0.1); A5, 595 events (s.d. > 0.06); A3, 60**2**  Supplementary Data 2

Genes (24): SRRT, POFUT2, SMIM19, PQBP1, MROH1, CENATAC, UBA52, VEGFA, ACIN1, HMGN1, KLC1, ULK3, TMEM175, APEX1, EIF3K, MRPL36, FYRD1, CD59, BAG6, KAT2A, MVP, NT5C3B, NADSYN1, RBIS
Column: 41525_2020_159_MOESM3_ESM.xlsx-top_NMF_A5-Unnamed_1
Caption: 0.08; IR, 565 events (s.d. > 0.1); A5, 595 events (s.d. > 0.06); A3, 60**2**  Supplementary Data 2

Genes (14): THOC2, HNRNPA2B1, BCAP29, CEBPZOS, MKNK2, MLST8, CALM3, MUC1, RPS18, PDCD5, PRR13, RPL14, ATXN2L, UBC
Column: 41525_2020_159_MOESM3_ESM.xlsx-top_NMF_A3-Unnamed_1
Caption: 0.08; IR, 565 events (s.d. > 0.1); A5, 595 events (s.d. > 0.06); A3, 60**2**  Supplementary Data 2

Genes (46): PIAS3, ZNF302, ACD, DHX38, DPH2, RIPK3, GGA3, EDC4, DLG5, CCHCR1, RASSF4, MAP7D1, PGAP3, MMS19, FOS, TMEM63A, CXXC1, ERCC3, P4HTM, HARS2, PPP1R16A, MTFR1L, NEK9, PTPRM, ELMOD3, COG4, ARRDC1, ABCB6, SRA1, LLGL1, PARP3, SEMA3B, MTG1, WDR11, NASP, SUN1, TRIM5, INPPL1, PIEZO1, SLC8B1, EVPL, FCGRT, SLC27A1, TONSL, NUP62, RNF213
Column: 41525_2020_159_MOESM3_ESM.xlsx-top_NMF_Whippet_IR-Unnamed_1
Caption: 0.08; IR, 565 events (s.d. > 0.1); A5, 595 events (s.d. > 0.06); A3, 60**2**  Supplementary Data 2

Genes (210): STK38, SLC37A4, SPPL2B, RHOT2, SRSF2, TPCN1, WDR73, NPEPPS, U2AF1L4, CLK2, SPSB3, MLLT6, TSC2, ORMDL1, WDR55, PRPF39, CMTR1, TOP3B, ARGLU1, MAN2C1, TUBGCP6, GTPBP2, SRRM1, ERCC3, PLXNB1, HNRNPH1, GANAB, NUBP2, ULK3, DDX55, POFUT2, RXRB, IST1, NEK9, IKBKG, FAAP100, USF1, HNRNPL, TANGO2, ARFGAP1, SH3GLB2, RAD9A, SUN1, METTL17, NSMF, SRSF5, THOC2, PTCD3, PLCG1, ACIN1, NDOR1, CUL7, TRMU, ILF3, PAN2, DDX5, DNAJA4, DMPK, APBB3, PHYKPL, NAXD, NHLRC3, PHKA2, CDK10, DDX17, TMEM259, ACADVL, MICALL2, SRRM2, ACTR1B, MST1R, UBA7, CYBC1, GBA2, ERVK3-1, FBXO9, GATAD1, CIAO3, CCNL1, ANGEL2, GGA2, HDAC6, FAM156B, OSGEP, DCAF5, IRF3, FUS, IKBKB, ANKRD13D, TIAL1, RSAD1, CDC42SE1, NISCH, FCHSD1, PARP6, ZDHHC8, TUG1, COX11, GSAP, LMBR1L, SLC25A28, LPIN3, SH3BP2, ATG4B, MAT2A, LLGL2, GDI1, SRSF1, ZNF316, ASB6, PHKG2, FAM156A, LDB1, TRMT2A, COG4, SELENOO, ANKZF1, SFXN3, APEX1, CCNL2, AUP1, SLC17A9, LUC7L, TTC14, EOLA2, CDK2, DMAP1, DCAF8, SMURF1, ABCD4, WDR59, LUC7L3, COQ6, TMEM120B, RHBDF1, CEP170B, KHDC4, STAT6, STX4, QTRT1, EDC4, AKAP17A, UBE2G2, MSL3, GGA1, CD46, SUPT7L, OXA1L, COX20, TRPT1, EXOSC2, RABGGTB, TIA1, DPH7, ZSWIM8, MAU2, LZTR1, LETMD1, EWSR1, CENPT, TAF1C, MTMR3, MFSD8, TRPC4AP, CPSF1, RBM6, STAT2, FYRD1, MMS19, ECHDC2, ATG16L2, TRADD, THOC1, ZMIZ2, WSB1, TMEM63A, ATP13A1, SLC38A2, STRADB, LENG8, THBS3, DVL3, ZRANB2, SRRT, C1orf174, AKAP8L, TARBP1, FHIP2B, TYK2, CYTH1, PDCD2, YJU2B, MFN1, DGKA, INTS3, DENND4B, CDK5RAP3, RBM39, MUS81, SF3B1, IP6K2, PCGF3, OGT, PIP4K2B, PTPN23, EPS8L2, RBM5, CTTN, INPPL1, FHOD1
Column: 41525_2020_159_MOESM6_ESM.xlsx-262_IR_events-Unnamed_7; 41525_2020_159_MOESM10_ESM.xlsx-mutations_262-Unnamed_2; 41525_2020_159_MOESM10_ESM.xlsx-CNA_262-Unnamed_2
Caption: with significantly different inclusion levels between the two clusters (Fig. 4a and Supplementary Data **5**)  Supplementary Data 5

Genes (14): LZTR1, MST1R, INPPL1, TSC2, EWSR1, ERCC3, SF3B1, FUS, TYK2, STAT6, DDX5, IKBKB, PLCG1, SRSF2
Column: 41525_2020_159_MOESM6_ESM.xlsx-Oncokb_cosmic_262-Unnamed_1
Caption: with significantly different inclusion levels between the two clusters (Fig. 4a and Supplementary Data **5**)  Supplementary Data 5

Paper: PMC7733475 (part 2 of 6)
